Paper: PMC3528798
Source: Rummagene, which extracts columns of genes from supplementary tables. Genes are given as human symbols even where the study used another organism, and not in the table's order.

Column: v1.xml-Table_1-Unnamed_0
Genes (5): MBD5 MBD6 MECP2 SETDB1 SETDB2
